Paper: PMC8813949
Source: Rummagene, which extracts columns of genes from supplementary tables. Genes are given as human symbols even where the study used another organism, and not in the table's order.

Column: 41467_2021_27948_MOESM4_ESM.xlsx-Fig_3h_GSEA-1_GO0005578-GENE_SYMBOL
Genes (298): ABI3BP, ACAN, ACHE, ADAMTS1, ADAMTS10, ADAMTS12, ADAMTS13, ADAMTS14, ADAMTS15, ADAMTS16, ADAMTS17, ADAMTS18, ADAMTS19, ADAMTS2, ADAMTS20, ADAMTS3, ADAMTS5, ADAMTS6, ADAMTS7, ADAMTS9, ADAMTSL1, ADAMTSL2, ADAMTSL3, ADAMTSL4, ADAMTSL5, AGRN, ALPL, AMBN, AMELX, AMTN, ANG, ANGPTL4, ANXA2, ASPN, BCAN, BGN, BMP1, BMP4, CASK, CCBE1, CCDC80, CCN1, CCN2, CCN4, CCN6, CD151, CFDP1, CHAD, CHADL, CHL1, CNMD, COCH, COL10A1, COL11A1, COL11A2, COL12A1, COL14A1, COL15A1, COL16A1, COL17A1, COL18A1, COL19A1, COL1A1, COL1A2, COL22A1, COL24A1, COL26A1, COL27A1, COL28A1, COL2A1, COL3A1, COL4A1, COL4A2, COL4A3, COL4A4, COL4A5, COL4A6, COL5A1, COL5A2, COL5A3, COL6A1, COL6A2, COL6A3, COL6A6, COL7A1, COL8A1, COL8A2, COMP, CPA6, CPZ, CRISPLD2, CRTAC1, CRTAP, CST3, CTHRC1, DAG1, DCN, DLG1, DMP1, DPT, ECM1, ECM2, EFEMP2, EFNA5, EGFL6, EGFLAM, ELN, EMID1, EMILIN1, EMILIN2, EMILIN3, ENAM, ENTPD1, ENTPD2, EPYC, FBLN1, FBLN2, FBLN5, FBLN7, FBN1, FBN2, FCGBP, FGF1, FGF9, FLRT2, FMOD, FN1, FRAS1, FREM1, FREM2, GFOD2, GLDN, GLG1, GPC1, GPC2, GPC3, GPC4, GPC5, GPC6, HAPLN1, HAPLN2, HAPLN3, HAPLN4, HMCN1, HMCN2, HPSE, HPSE2, HSD17B12, IL33R, IMPG2, ITGA6, ITGB4, KAZALD1, KERA, LAD1, LAMA1, LAMA2, LAMA3, LAMA4, LAMA5, LAMB1, LAMB2, LAMB3, LAMC1, LAMC2, LAMC3, LGALS1, LGALS3BP, LOX, LOXL1, LOXL2, LTBP1, LTBP4, LUM, MATN1, MATN2, MATN3, MEGF9, MEPE, MFAP2, MFAP4, MFAP5, MMP10, MMP11, MMP12, MMP13, MMP17, MMP19, MMP2, MMP20, MMP24, MMP28, MMP8, MMP9, MMRN2, MUC5AC, MYOC, NAV2, NDNF, NID1, NID2, NPNT, NTN1, NTN4, NYX, OC90, ODAM, OGN, OLFML2A, OLFML2B, OMD, OTOA, P3H1, P3H2, PAPLN, PHOSPHO1, PODN, POSTN, PRELP, PTN, PTPRZ1, PXDN, RBP3, RELL2, RELN, RPSA, RPTN, RTBDN, SBSPON, SERAC1, SERPINF1, SFRP1, SFTPD, SHH, SLC1A3, SLIT1, SLIT2, SLIT3, SMOC2, SNCA, SPARC, SPARCL1, SPN, SPOCK2, SPOCK3, SPON1, SPON2, TBC1D24, TECTA, TECTB, TFF3, TFIP11, TGFB1, TGFBI, TGFBR3, TGM2, THBS2, THBS4, THSD4, TIMP1, TIMP3, TIMP4, TINAG, TNC, TNFRSF11B, TNN, TNR, TNXB, TPBGL, UCMA, USH2A, VIT, VTN, VWA1, VWA2, VWC2, WNT1, WNT10A, WNT10B, WNT11, WNT16, WNT2, WNT2B, WNT3, WNT3A, WNT4, WNT5A, WNT5B, WNT6, WNT7A, WNT7B, WNT8A, WNT9A, WNT9B, ZG16, ZP1, ZP2, ZP3

Column: 41467_2021_27948_MOESM4_ESM.xlsx-Fig_3h_GSEA-2_KO00534-GENE_SYMBOL
Genes (24): B3GALT6, B3GAT3, B4GALT7, EXT1, EXT2, EXTL1, EXTL2, EXTL3, GLCE, HS2ST1, HS3ST1, HS3ST2, HS3ST3A1, HS3ST3B1, HS3ST5, HS6ST1, HS6ST2, HS6ST3, NDST1, NDST2, NDST3, NDST4, XYLT1, XYLT2

Column: 41467_2021_27948_MOESM4_ESM.xlsx-Fig_3i_GSEA-1_KO03030-GENE_SYMBOL
Genes (34): DNA2, FEN1, LIG1, MCM2, MCM3, MCM4, MCM5, MCM6, MCM7, PCNA, POLA1, POLA2, POLD1, POLD2, POLD3, POLD4, POLE, POLE2, POLE3, POLE4, PRIM1, PRIM2, RFC1, RFC2, RFC3, RFC4, RFC5, RNASEH2A, RNASEH2B, RNASEH2C, RPA1, RPA2, RPA3, SSBP1

Column: 41467_2021_27948_MOESM4_ESM.xlsx-Fig_3i_GSEA-2_GO0051301-GENE_SYMBOL
Genes (465): AATF, ACTR2, ACTR3, ACTR8, AHCTF1, ALKBH4, ANAPC1, ANAPC10, ANAPC11, ANAPC13, ANAPC15, ANAPC16, ANAPC2, ANAPC4, ANAPC5, ANAPC7, ANK3, ANKLE2, ANKRD53, ANLN, ANXA11, APC, ARF6, ARHGEF2, ARL3, ARL8A, ARL8B, ARPP19, ASPM, AURKA, AURKB, BABAM1, BABAM2, BBS4, BCL2L1, BECN1, BIN3, BIRC5, BIRC6, BLM, BMI1, BOD1, BORA, BRCA2, BRCC3, BRSK2, BTC, BUB1B, BUB3, CABLES1, CABLES2, CAT, CCDC124, CCNA1, CCNA2, CCNB1, CCNB2, CCND1, CCND2, CCND3, CCNE1, CCNE2, CCNF, CCNG1, CCNG2, CCNO, CCNT1, CCNT2, CCNY, CCP110, CCSAP, CD2AP, CDC123, CDC14A, CDC16, CDC20, CDC25A, CDC25B, CDC25C, CDC26, CDC42, CDC6, CDC7, CDCA2, CDCA3, CDCA5, CDCA8, CDK1, CDK14, CDK2, CDK20, CDK4, CDK5, CDK6, CDK7, CDKN2A, CENPC, CENPT, CENPV, CENPW, CEP55, CEP63, CETN1, CETN2, CETN3, CFL1, CHEK2, CHFR, CHMP1A, CHMP2A, CHMP2B, CHMP3, CHMP4B, CHMP4C, CHMP5, CHMP6, CHMP7, CIB1, CINP, CIT, CKAP2, CKS1B, CKS2, CLASP1, CNTRL, CNTROB, CPAP, CSNK1A1, CSPP1, CTDP1, CUL3, CUL7, CXCR5, DCT, DCTN3, DIS3L2, DIXDC1, DLL1, DOCK7, DPPA3, DRD2, DRD3, DSN1, DYNC1LI1, DYNLT3, E2F7, E2F8, E4F1, ECT2, ENSA, ENTR1, ERCC2, ERCC6L, EREG, ETV5, FBXL7, FBXO5, FGF1, FGF2, FGF4, FGF5, FGF6, FGF7, FGF8, FGF9, FGFR1, FIGN, FLCN, FMN2, FSD1, FUBP1, FZD7, FZR1, GAREM1, GIPC1, GIT1, GNAI1, GNAI2, GNAI3, GOLGA2, HAUS1, HAUS2, HAUS3, HAUS4, HAUS5, HAUS7, HAUS8, HELLS, HEPACAM2, HMGA2, HOXB4, HTR2B, IGF2, IL1A, IL1B, INCENP, ING2, INO80, INTS13, INTU, IST1, ITGB1BP1, ITGB3BP, JTB, KATNB1, KDF1, KIF11, KIF13A, KIF14, KIF18B, KIF20A, KIF20B, KIF23, KIF2A, KIF2B, KIF2C, KIF3B, KIF4A, KIFC1, KIT, KLHL13, KLHL21, KLHL22, KLHL42, KLHL9, KNL1, KNSTRN, KNTC1, LATS1, LATS2, LEF1, LIG4, LLGL2, LMLN, LZTS2, MAD1L1, MAD2L1, MAD2L2, MAEA, MAP10, MAP4, MAP9, MAPRE1, MAPRE2, MAPRE3, MARK4, MASTL, MAU2, MCMBP, MDK, MEN1, MIS12, MIS18A, MIS18BP1, MISP, MITD1, MPL, MPLKIP, MYB, MYC, MYH10, MYH9, NANOG, NAP1L2, NCAPG2, NCAPH, NDC80, NDE1, NEDD1, NEDD9, NEK1, NEK2, NEK3, NEK6, NEK9, NKX3-1, NOTCH1, NSMCE2, NSUN2, NUDC, NUF2, NUMB, NUMBL, NUP37, NUP43, NUSAP1, OIP5, OPN1MW, PAFAH1B1, PARD3, PARD3B, PARD6A, PARD6B, PARD6G, PAX6, PDCD6IP, PDGFC, PDGFD, PDS5B, PELO, PGF, PHF13, PIK3C3, PIK3CB, PIK3R4, PIMREG, PIN1, PKN2, PKP4, PLK1, PLK3, PLK5, PMF1, POGZ, POU3F2, POU3F3, POU5F1, PPP1CA, PPP1CB, PPP1CC, PPP1R1C, PPP2R2D, PRC1, PRKCE, PROK1, PRPF40A, PSRC1, PTCH1, PTN, PTTG1, RAB10, RAB11A, RAB11FIP3, RAB11FIP4, RAB35, RACGAP1, RACK1, RAD21, RALA, RALB, RAN, RB1, RBBP8, RCC1, RCC2, RECQL5, REEP3, REEP4, RGS14, RHOA, RHOB, RHOC, RNF8, RPS3, RUVBL1, RXFP3, SACK1D, SEH1L, SENP5, SETDB2, SFN, SFRP2, SGO1, SH3BP1, SH3GLB1, SHH, SIRT2, SKA1, SKA2, SKA3, SMC1A, SMC2, SMC3, SMC4, SMC5, SNX18, SNX33, SNX9, SON, SOX17, SOX5, SPAG5, SPART, SPAST, SPC24, SPC25, SPDL1, SPECC1L, SPICE1, SPIRE1, SPIRE2, SPTBN1, SSTR5, STAG1, STAG2, STAMBP, STMN1, STOX1, STRA8, SUSD2, SVIL, SYCE1, SYCE2, SYCE3, SYCP1, SYCP2, TACC1, TAL1, TAS1R2, TEAD3, TENT4A, TERF1, TEX14, TGFA, TGFB1, TGFB2, THBS4, THOC2, TIAL1, TIMELESS, TIPIN, TNKS, TOP1, TOP2A, TPR, TPRA1, TPX2, TRIOBP, TSG101, TTC28, TXNIP, TXNL4A, UBE2C, UBE2I, UBE2S, USP16, USP37, USP39, USP8, UVRAG, VANGL2, VEGFA, VEGFB, VEGFC, VEGFD, VPS4A, VPS4B, VRK1, WAPL, WASHC1, WASL, WEE1, WNT3A, WNT7A, WNT9B, WWTR1, YBX1, ZBTB16, ZBTB18, ZC3HC1, ZFP36L2, ZFYVE19, ZFYVE26, ZW10, ZWINT

Column: 41467_2021_27948_MOESM4_ESM.xlsx-Fig_4e-Gene_Name
Genes (33): BCL2A1, CCL2, CCL4, CD14, CTSL, CXCL1, CXCL12, CXCL2, CXCL3, CXCL6, CXCL8, FOS, GADD45B, HLA-DMA, HLA-DPA1, HLA-DPB1, HLA-DQA1, HLA-DQB1, HLA-DRA, HLA-DRB1, HLA-DRB5, IL1B, IL6, JUNB, LBP, LY96, MAP3K8, MMP1, MMP3, NFKBIA, PIK3R1, SOCS3, VCAM1

Column: 41467_2021_27948_MOESM4_ESM.xlsx-Fig_4e-Gene_Name_1
Genes (11): ATF4, CCL20, CREB3L2, CSNK2A1, CSNK2A2, LIF, MMP14, NFKB2, RELB, TGFB1, VEGFA

Column: 41467_2021_27948_MOESM4_ESM.xlsx-Fig_4g-Gene_Name
Genes (41): ARHGEF12, ATF4, CD44, COL12A1, COL15A1, COL1A1, COL1A2, COL3A1, COL5A1, COL5A2, COL6A1, COL6A2, COL6A3, COMP, CREB3L2, DDIT4, EIF4EBP1, ELN, FGFR1, FZD1, HK1, HSPG2, ITGA5, LAMB2, MAP2K2, MMP2, PDGFRB, PDK1, PFKP, PGAM1, PKN2, SDC4, SLC2A1, SLC38A2, SLC3A2, SLC7A5, TGFB1, THBS2, TNC, TWIST1, VEGFA

Column: 41467_2021_27948_MOESM4_ESM.xlsx-Fig_4i-Unnamed_3; 41467_2021_27948_MOESM4_ESM.xlsx-Fig_4i-Unnamed_22
Genes (11): FGFR1, IL10, IL15, IL17A, IL1A, IL1B, IL6, IL7, PDGFRA, TNFRSF1A, TNFRSF1B
